Paper: PMC7616621
Gene lists read by software from the paper's tables and supplementary files (Rummagene). Names were converted to human gene symbols, whatever the organism studied; row order is not kept.

Column: mcr-24-0151_supplementary_figure_2_suppsf2.pdf-3-Resistance_Genes
Genes (21): TSG101 PTTG1IP BLM ERCC1 RBBP7 TUSC3 BICRA CASP8 XPA VBP1 CDKN1A APC TP53I11 RB1CC1 TP53 WWOX RB1 WT1 PALB2 PTTG2 FANCG

Column: mcr-24-0151_supplementary_figure_2_suppsf2.pdf-3-Unnamed_1
Genes (23): DMBT1 GPS1 DLC1 SACM1L RAD54L E2F1 CYB561D2 NOP53 NPRL2 MTUS1 LZTS2 SUFU ATR JUNB MEN1 KSR2 OVCA2 RSPH14 WTAP HSP90B1 TNFSF10 TGFBR2 NF1

Column: mcr-24-0151_table_s2_suppst2.xlsx-siRNA_screen_1-NCBI_Gene_Symbol
Genes (175): CDKN1C CDKN1B HSP90B1 TP53INP1 BCL2 MEN1 NPRL2 FOSL1 OPCML FAT1 CDH20 ST18 FOS ZNF280A IFFO1 BTG1 CCND1 JUND MCC RBL2 ZNF280B FANCD2 PHB1 CASP3 ERCC1 KISS1 PRKDC TP53BP1 PTEN CAV2 DMC1 TGFBR2 CHEK2 BARD1 JUNB FOXD1 WWOX GADD45B CDC14B SMAD4 E2F1 BCL3 BRMS1L FBXW7 SEL1L WTAP MGMT DAPK1 FAT3 PLAAT3 TP73 RB1 LATS2 MLH1 RHOBTB2 CDC73 ERAP1 XRCC6 BICRA ATM NF1 TUSC2 TSPYL2 LUZP4 CDKN2B PTTG2 NBL1 ECD BAX TRIM59 TP63 XPA CAV1 BCR DCC BLM TAL1 CASP8 STK11 CYB561D2 XRCC5 ST7L BRCA2 GADD45A ANO9 MSR1 RASSF1 PTTG1IP SACM1L RASSF4 KSR2 TP53 HCK TP53I11 ST7 GADD45G SUFU STEAP4 TUSC3 DLC1 RNASEL HIC1 ZNF197 GPS2 PLAAT1 ADAM17 RSPH14 TNFRSF10B GPS1 DMBT1 BRCA1 WT1 PALB2 RB1CC1 ATR TNFSF10 LATS1 VHL RAD54L FER HIF1A PLAAT2 SOD2 NKTR APC KSR1 ST13 CDKN3 RBAK MSH2 PTCH1 FOSL2 VBP1 FLI1 CDK2AP2 NOP53 OVCA2 TP53I3 FANCG CDKN2A TSSC4 CDC14A NF2 CDH1 CDKN1A BRIP1 RBL1 TSG101 ST14 LZTS1 BRMS1 MANF CBX4 EGR1 CNKSR1 PTTG1 RSU1 RAD51 CHEK1 RBBP7 FAT2 CDH19 DLEC1 TP53BP2 TNFRSF10A MSH6 CDKN2C MTUS1 LZTS2 DENND2B PDGFRL BAP1 EIPR1 CYLD NUDCD1

Column: mcr-24-0151_table_s2_suppst2.xlsx-siRNA_screen_2-Gene_Symbol
Genes (45): SUFU RB1CC1 CDKN1A PALB2 TP53 MTUS1 ZNF280B DLC1 RSPH14 RB1 PTTG2 TGFBR2 LZTS2 RAD54L SACM1L ERAP1 WWOX NOP53 MEN1 VBP1 XPA APC JUNB E2F1 DMBT1 RBBP7 TNFSF10 TP53I11 KSR2 OVCA2 BICRA WTAP FANCG NPRL2 ERCC1 WT1 GPS1 TSG101 TUSC3 CYB561D2 NF1 PTTG1IP CASP8 BLM ATR

Column: mcr-24-0151_table_s4_suppst4.xlsx-VACO432_3h_BOLD-100_vs_Control-Genes_that_have_padj_0_05_AND_log2FC_0_58_and_-0_58_FC_1_5_and_-1_5; mcr-24-0151_table_s4_suppst4.xlsx-VACO432_24h_BOLD-100_vs_Control-Genes_that_have_padj_0_05_AND_log2FC_0_58_and_-0_58_FC_1_5_and_-1_5
Genes (451): AMPD3 NCAPD3 CKS1B FIRRM ENTPD8 GRIN2C LMNB1 C1orf116 CYP3A5 CDCA2 RAD51AP1 BRCA2 GRHL3 COL27A1 MELK NABP1 TICRR UNG DYRK1B ITPRIP CORO1A ALPK3 UBE2T UNC13A ME1 UNC5CL CYP39A1 PLK4 CHAF1B PIR AKR1C1 MAD2L1 MAP3K12 CDT1 LIF TMEM45B HELLS BEX5 SMPD1 CDCA7 FZD7 EXO1 NCAPG2 UBR7 POLA2 RTKN2 NEURL1 ALKBH6 TNFRSF13C BRIP1 GDF15 FKBP5 CDH16 AUNIP TRIP13 TREH INPP5D MCM7 CENPU PATL2 SLC2A1 BARD1 LMO7 GPR3 CLIC5 HNRNPA1L3 CDCA5 FANK1 CD22 ITGB7 MKI67 CYP4F11 MT1G VSIG10L CDCA8 BCL2 MYBL2 ZNF774 HMGN2 TCF19 KCNH3 RAB37 KIF2C SPC25 E2F7 GINS2 MAPRE3 SMPD3 C15orf62 CFAP70 CCNA2 TK1 CALB2 ADCY4 CENPI GGT6 NLRP1 PLK2 CKAP2L WDHD1 CLIC3 ZNF367 POLD3 SKA3 ERCC6L PEG10 ANLN FBXO44 CD109 KCNIP3 ISG15 ZWINT PTK6 RINL KIZ NCAPG SLC44A5 ZDHHC11B E2F8 TLR6 ORC1 UTRN MND1 MYO5A CYP1B1 WIPI1 RAD51 PRODH PSRC1 KIF15 FAS TGFA GMNN YPEL2 SYTL1 FAM111B LAMA3 KDM5B CDA CDKN3 DNHD1 POLA1 UHRF1 GGT1 ABO CFAP251 ZNF780B HMOX1 YPEL5 GNAI1 KIF18B SDCBP2 BIRC3 ABCC3 GADD45G ANO7 MYOF HGD RECQL4 PNPLA7 CYSRT1 ITGAX MCM5 TANC1 CIMAP1B GALNT5 SLC1A1 PLEKHO1 RAB26 HMGB2 TM4SF1 CYP1A1 SLC4A11 RMDN2 ISYNA1 BBC3 FANCI BTN3A1 GABARAPL1 FER1L6 STMN1 NEIL1 OSGIN1 HOXA13 ZNF695 INPP4A CDK6 ANXA1 MUC20 SLC27A1 DOCK3 SLC2A12 PBK RILPL1 CCDC40 MEIS3 ATOSA IQSEC2 THBS1 DMBX1 TP53INP1 FSCN2 KIFC1 C18orf54 CHRM1 CLU AURKB PLAC8 CYFIP2 WDR76 ALDH3B1 NHERF4 CYP1A2 CENPM OPTN SLCO2B1 AHRR HERC6 WNT2B ARHGAP11A POLE2 ATP8B3 PLEKHN1 TMEM106C PRDM1 NEIL3 SKA1 CHTF18 COL6A5 PPFIBP2 CDK2 RYR2 SPC24 VWA7 MXD4 KIF11 TMC6 DEPDC1B EML6 MASTL PLK3 PDLIM2 KRT80 FGF18 PRIM1 ATP8B2 CDKN2C NFATC4 CHAF1A MVP MCM10 ADM BIRC5 FANCD2 FDXR DNA2 SLC1A4 GBP2 PRIM2 CAPN5 ESPL1 CDK1 DIAPH3 GINS1 CDC25A NRGN CDC6 ATOSB JAK3 ZNF491 CDKN1A TMEM139 SGK2 CA9 FEN1 E2F1 VWA5A MCM3 POU2F3 MUC13 SPON2 GPR135 BLM MCM8 RRM2 VMAC ZNF107 CDCA3 FGD2 SLC46A3 KIF24 ABCC2 CCDC136 SERPINE1 CNTNAP1 MSH6 DDX60L ATAD5 COL5A3 LYRM9 SUCLA2 RFC5 AHNAK2 DSCC1 MNS1 PKMYT1 NCKAP5L CPEB2 TP73 PCLO FXYD3 RORC FIGNL1 LRRC66 ATG9B LYG1 GINS3 KLC4 MDM2 CCNE2 DQX1 RUMY2 CENPH DTL COL16A1 ATAD2 AKR1C2 E2F2 ZMAT3 FTH1 FBXO5 TUBAL3 NCAPH ATL1 SEMA4G NPIPB5 MCM4 PLCH2 VIPR1 CLSPN RIMBP2 NUF2 DARS2 SWT1 ANKRD31 ITGA7 IL6R ENPEP LAMB2 TCP11L2 SLC47A2 PSMC3IP FBXO32 ANO1 SERPINE2 CYP4F3 AKR1C3 ALPP PSORS1C1 ALDH1A3 CENPN CYP4F12 GJB5 MAP1LC3A ULBP2 MCM2 RFC3 NQO1 B4GALNT4 PROM2 DHRS2 CCNF ECM1 CENPW SLC4A8 RILP ATXN7L1 SIVA1 ZGRF1 PLXNB3 ORC6 KRT15 DRAM1 LYSET DONSON MCM6 IL1RN SIDT1 EMP1 GK DGKA TUBB3 ALS2CL PTPRR PIK3IP1 ZNF273 SNPH CDC45 CDHR2 GALNT9 TUBG2 FMO5 PCDHGA10 ASF1B BEST1 RFC4 FOXM1 SERPINB5 KLHDC7A NXPH4 AKAP12 P2RX6 RAD54L NRTN STARD13 TUBA1A HES2 ALDH3A1 GIPR ZSCAN30 NRM SH3TC2 COL1A1 RRM1 MEGF6 PINK1 KIF23 TMEM150A PHLDA3 ALDH1A1 COL17A1 STAC3 GTSE1 FANCA USP35 KCNN4 TCOF1 FADS3 HSH2D CHI3L1 SESN1 ECHDC2 PLCE1 NCF2 GAST ESCO2 KANK3 RGS2 SPNS3 NIPAL2 ABAT

Column: mcr-24-0151_table_s4_suppst4.xlsx-VACO432_3h_BOLD-100_vs_Control-Unnamed_1; mcr-24-0151_table_s4_suppst4.xlsx-VACO432_24h_BOLD-100_vs_Control-Unnamed_1
Genes (450): CYP4F11 MYOF TMEM45B MVP LYG1 WIPI1 DRAM1 KLC4 RRM1 FAM111B GAST CYP1B1 RAD51AP1 DTL BBC3 ATXN7L1 CD22 RILP ARHGAP11A RORC MDM2 CPEB2 SKA3 MND1 MCM10 TMEM150A RRM2 CDCA5 CDKN1A LAMB2 ANKRD31 EML6 FTH1 THBS1 CDC6 KIF24 SIDT1 FIGNL1 E2F8 CHRM1 GNAI1 COL5A3 AHRR SLC46A3 CYP3A5 TP73 HMGB2 B4GALNT4 FZD7 LRRC66 PDLIM2 NCKAP5L BEST1 RMDN2 GINS2 UBE2T KIZ TANC1 BEX5 NCAPG2 BIRC3 STAC3 ECHDC2 MCM7 INPP5D NHERF4 TM4SF1 KIF11 DARS2 GBP2 GRIN2C CD109 NRM FMO5 INPP4A TK1 CENPN GMNN ANO1 CDT1 UHRF1 PLXNB3 ITPRIP CENPW FEN1 P2RX6 KLHDC7A FADS3 HGD CNTNAP1 AKR1C2 ATAD5 VIPR1 ASF1B CCDC136 ZNF491 CCNE2 ATOSB CLIC3 BRIP1 BLM CDCA3 NQO1 SLC27A1 PBK ZNF695 KDM5B ABAT WNT2B E2F2 FANCI LMNB1 GINS3 CHAF1A GGT1 ENTPD8 ITGB7 GRHL3 DIAPH3 HSH2D NPIPB5 GALNT5 ERCC6L ESCO2 FGF18 GK CDK2 TGFA FGD2 CENPM YPEL2 POLA1 COL17A1 GADD45G ORC6 ANLN PLEKHO1 BIRC5 SUCLA2 BTN3A1 PTK6 CORO1A OPTN RINL MAD2L1 TCP11L2 MELK TUBAL3 SPC25 MT1G VWA5A FBXO32 FSCN2 ZWINT SLC2A12 MAP3K12 UNC13A MYBL2 ALDH1A1 MEIS3 WDR76 KANK3 NFATC4 CYP1A1 VSIG10L GABARAPL1 PRDM1 RAB26 CFAP70 ITGAX GJB5 SLC1A1 RUMY2 NIPAL2 GINS1 SPNS3 SWT1 MSH6 ENPEP ZNF107 ULBP2 TMEM106C AKAP12 UTRN CENPI DGKA KCNH3 SEMA4G CDC25A ZDHHC11B RFC5 PEG10 AKR1C3 EXO1 CIMAP1B RAD51 SLC44A5 COL27A1 ISG15 LIF MUC20 PSORS1C1 ANXA1 ABCC2 PSRC1 PLK2 CDK6 ZGRF1 ESPL1 FBXO44 CLSPN PKMYT1 CFAP251 DOCK3 KIF2C FANCD2 SMPD3 CENPH POLD3 ECM1 CDCA2 RAD54L HES2 PINK1 POU2F3 NEIL3 MNS1 BCL2 ME1 GDF15 CYFIP2 ITGA7 MXD4 NEIL1 MASTL PNPLA7 MCM8 ABO MCM5 ADM C15orf62 PIR KCNIP3 SESN1 GPR3 DSCC1 CLIC5 PCDHGA10 CAPN5 CDCA8 NCAPD3 LAMA3 TNFRSF13C SLC1A4 ALS2CL KIF23 PLCE1 ZNF780B TMEM139 OSGIN1 MCM3 PRIM2 SGK2 ABCC3 HMOX1 SPC24 ATP8B3 CCNF ALPP CYP39A1 SLC2A1 E2F7 CHI3L1 DNA2 PSMC3IP ZNF774 AHNAK2 SMPD1 HERC6 STMN1 RFC3 PIK3IP1 ATG9B GGT6 RILPL1 POLE2 FDXR KIF15 BRCA2 SLC4A11 DDX60L FAS NUF2 PLK3 PHLDA3 CDH16 PROM2 VWA7 ORC1 MEGF6 MUC13 FXYD3 LYRM9 DONSON DHRS2 SLCO2B1 C1orf116 KRT15 AMPD3 MAPRE3 RIMBP2 PCLO ALPK3 COL1A1 CDKN3 TLR6 SYTL1 SLC4A8 TUBG2 GIPR CCDC40 ZSCAN30 HOXA13 SERPINE2 ANO7 PTPRR KRT80 TCOF1 STARD13 CKS1B SLC47A2 NXPH4 ZMAT3 RAB37 CA9 NCF2 MAP1LC3A KIF18B MCM2 MCM4 SERPINE1 CENPU GTSE1 CYSRT1 ATL1 CYP4F12 PATL2 ALDH1A3 ISYNA1 CHTF18 NCAPH NEURL1 POLA2 AURKB PLEKHN1 DYRK1B YPEL5 IL1RN TRIP13 NRGN TUBB3 COL6A5 JAK3 AUNIP VMAC ATAD2 NLRP1 PLAC8 ATOSA CDCA7 RECQL4 HNRNPA1L3 ALKBH6 IQSEC2 PPFIBP2 ATP8B2 TICRR MKI67 SERPINB5 TP53INP1 CDA MCM6 FBXO5 SKA1 CHAF1B FIRRM PLK4 ZNF273 CYP1A2 FER1L6 C18orf54 DQX1 NABP1 LMO7 KCNN4 CCNA2 BARD1 FANK1 IL6R AKR1C1 FOXM1 PLCH2 UNG RGS2 TCF19 SDCBP2 CDHR2 E2F1 NCAPG RFC4 UNC5CL DMBX1 PRODH LYSET ALDH3A1 ADCY4 TUBA1A DNHD1 FANCA COL16A1 USP35 CKAP2L ALDH3B1 GPR135 RTKN2 DEPDC1B GALNT9 CALB2 SNPH ZNF367 UBR7 PRIM1 SPON2 FKBP5 CLU SH3TC2 NRTN CYP4F3 RYR2 HMGN2 HELLS CDC45 KIFC1 SIVA1 CDK1 CDKN2C EMP1 WDHD1 TREH MYO5A
